Gene lists read by software from the paper's tables and supplementary files (Rummagene). Names were converted to human gene symbols, whatever the organism studied; row order is not kept.

Genes (210): TIRAP, RGS18, IL10RB, SLBP, APRT, PARP9, NCF4, CAPZA2, CYTH1, SSU72, TUBB2B, NPLOC4, NET1, RBM43, GSPT1, TNNT3, RAD17, B4GALT7, SDC4, RABEP1, TLR4, BCS1L, LAMP1, TLR3, C3AR1, MAOA, BCL2L14, CNDP2, MYB, CLTC, WDR1, MX1, FBXO28, NOP14, ELOVL1, PHF11, ADSS2, EMC1, COMMD10, NEK9, CCR2, LRRFIP2, DRD2, VCP, ZNFX1, AKAP17A, WDR91, ZFAND2A, RNF213, IL4I1, CCL19, ARL6, ATP6V0B, FKBP15, CDH19, DDX60, STARD3NL, BID, IGSF6, AP2B1, NBN, PRDX1, TMEM167A, ZC2HC1C, PLCXD1, TNFRSF1A, BCL2A1, USP18, SLC2A6, NPL, PRTG, ATP6V0C, SQSTM1, LY96, CERS3, VMP1, MFSD8, VPS54, PRKAA1, VPS37A, HLX, NIT2, WDFY1, SLC46A2, ANG, SERPINE2, RHOT1, PPT1, MAPK12, CLCN7, TRAFD1, KIN, CREM, DCP1B, SNRPE, MOV10, PNLDC1, MAT1A, ARHGAP12, STX12, SNX16, RCSD1, SLC31A1, KLHL10, SNTB1, LY6E, RNFT1, OASL, QRSL1, TTC31, EIF2AK1, AP2M1, SNX2, CHRNB4, PEPD, RAB20, ARF1, CD86, GSTK1, RAP1B, SNX5, USP25, UCK2, KCNJ6, MRPS34, TRUB1, VPS35, FGL2, DALRD3, EIF2AK2, GSTZ1, GOSR1, GNS, RPAP2, ACKR2, NPC2, C6orf52, DRAM1, THOC1, SPI1, ZC3HAV1, MOCS1, EXD3, DEGS1, MFSD11, TRIM25, PLOD1, RNF139, CRYZL1, BDH2, SLC2A5, EIF4E, MECR, RAB3IL1, THOC5, ATP6V1A, HSPA4, CTSS, YWHAG, POLDIP3, PLIN2, DTX3L, AP3S1, USP15, DNAJB12, TUBAL3, UQCRQ, TBL3, LITAF, PIGB, CSF2RA, IL15, INSIG1, IL1R2, PIGA, NUS1, RIPK2, TSEN2, CMPK2, KANK1, C1QB, TUBB6, TRMT5, BCAP29, UBA2, NMI, CPS1, BCDIN3D, PCYOX1, ADAP2, NCBP2, SIRT3, SESTD1, RANBP3, HSF2, IL18, USP16, CLCN5, PLEKHF2, PARP12, AZIN1, AMDHD2, RBBP5, BLOC1S4, ERAP1, TENT5A, SKAP2, IFI35, FBXO45, ARF4
Column: Table_1.xlsx-Table_S4-Unnamed_3
Caption: of diet each containing 20, 21, and 22% of CP ( Table 1 ; **Tables S1**)  Click here for additional data file

Genes (341): ACADL, RFESD, TAL1, CRP, CALCA, TLR3, LUC7L3, ALKBH1, EEF1A1, TMEFF2, TOP3B, JCAD, IDH2, GNL2, CACYBP, NDST4, DDX27, MAK16, FNDC4, TRMT6, STAT1, DALRD3, NTRK3, VDAC1, BATF3, ARHGAP8, KCNJ11, SPI1, ISOC1, IFITM5, HIPK2, SEMA7A, USP16, PDIA3, LGALS3, NEK7, RACK1, HBE1, SCP2, CLCN7, PRKAR1B, LDHA, SOCS3, VDR, TIFA, SCAMP2, PSMD7, CDKAL1, RIPK2, CTSC, GBX2, SERPINB10, DYNC1LI1, ECHDC1, SURF6, FBXO2, TGM4, GTF2B, NSRP1, C6orf52, MAFK, TRIM7, DND1, STC2, PLA2G6, IRF1, SLC4A1, INHBA, MAP1LC3A, MICU1, MTPAP, ADAR, RBM14, LIPG, PRPSAP1, MSTO1, CCNL1, FAIM2, IRF7, ZRSR2, MPHOSPH8, PSMA7, RNF19B, CCNDBP1, REPS2, DDO, DUS2, SMOX, CBFA2T3, PNPT1, SLC25A33, MPST, PDGFA, GSDMA, FAAP100, TCOF1, PSMD1, FOXS1, BATF, PUS3, IL20RA, RND2, ESF1, ABCB6, POLR2K, PABPC1, IL18RAP, FRMD3, PDGFRL, YARS1, VTA1, SLC25A43, ARSI, OFD1, CARS1, UCP3, TCIRG1, MRPL18, TJP2, MAPK12, PPIG, CHD2, APCDD1L, KRT20, LSM7, DRAM1, RNF24, ASB13, BCL2L14, TPRG1L, TMEM150C, NUFIP1, PROC, GLT1D1, CPNE3, STAT3, ZNF488, ALG2, ENTREP2, THY1, BIK, ARSA, LSM8, WBP4, STIP1, AHSA1, DPCD, PTPN11, RDH10, HVCN1, EIF5B, ZNF706, LTAP1, GRIP1, LEPROTL1, PRDX1, HSPH1, CCT8, STOM, IFI35, CYP4V2, TP63, LARP7, FURIN, MAFF, IL18, JAZF1, ASCL2, EDEM2, MAP3K6, RTN1, SUGT1, MTMR7, GSTT1, ATG3, SARAF, ADRM1, CCNL2, RSRC2, RNF7, PAX6, BCKDHB, GCH1, SNX10, TAPBPL, PIK3C2B, SNX24, PDCD4, APOO, PAQR7, SDF4, OAZ1, PATL2, EEF2, PPWD1, PSMC5, UEVLD, DDX54, KCNG4, FOXC2, IL18R1, MGMT, ME1, HORMAD2, SLC15A4, FAM131B, SOX10, NPTX1, ITGB1BP1, STEAP3, ARID5A, RSPO2, ZNF638, RPL9, PLPP1, MCAT, NPM1, FBXL5, VAPA, PTK7, TNFSF10, SERPINF2, NPLOC4, TAF1B, GYG1, OSBP, NSA2, EDN1, RELT, CCL19, EXOC3, DEPDC7, PPA1, STRAP, RNF2, UTP6, PSMD3, AKAP17A, RSL1D1, SCARB1, PRSS12, SUCNR1, HSD17B12, FBXW8, SFXN1, COL20A1, PSMA2, U2SURP, TMOD4, HSPA4, DPP7, IFNG, ENPP3, PID1, HSPD1, TMEM64, RPL8, DNAJC2, SDAD1, FKBP4, LTB4R, CALR3, EPB42, AURKAIP1, MAP3K14, HORMAD1, PSMA5, PSTPIP2, RIOK1, DCUN1D2, DNAJC7, SHQ1, LYRM4, EIF2AK1, GDPD5, COMMD8, RAB11B, SHROOM3, LYRM1, GRP, LSM12, LHX1, LGALS8, IL12A, ARIH2, SIRT7, BTF3, EXOC1, TNIP3, AADACL2, FABP7, ERC2, DNAAF4, TNFRSF1A, ACSL1, MLYCD, C9orf72, EIF3L, TCP1, TMEM259, CCT5, SESN2, PDE6D, RAB7B, SETDB1, ASS1, ANKH, SYT17, RWDD2B, ASCC2, NKX6-2, IQCH, TUBB3, CCDC59, PTP4A3, ACKR2, CCL1, ZFAND2A, APOD, WDR36, FASLG, TMEM132E, VTI1B, GUCY2C, MATN3, CPE, NFKB2, TMEM11, PANX3, LLPH, ATP6V1C2, LYPD1, NUB1, B2M, EIF2S3, PRPF3, EIF4E3, BID, SOD3, GLO1, REXO1
Column: Table_1.xlsx-Table_S7-Unnamed_3
Caption: of diet each containing 20, 21, and 22% of CP ( Table 1 ; **Tables S1**)  Click here for additional data file

Genes (100): KLHL13, VPS26A, SMARCA4, NRSN1, CTSK, SMPDL3B, GPHN, WWOX, NMB, TMBIM1, GNPDA2, HPRT1, DNMT3A, SKP1, GPR39, RAB35, KHDRBS1, HTR6, EIF4A2, PLA2G10, CDKN2C, SAV1, TGM2, TFG, CERK, PKDCC, SPG21, KLHL3, ZBED1, KPNA3, UST, TMLHE, CCNG2, LBH, ADI1, IFT56, YWHAZ, CHCHD4, CEPT1, EN1, TMEM131, NUS1, SDC3, PPAT, ACOT13, HDAC2, SERGEF, RFXAP, TNFRSF1B, SLC2A10, SLC16A7, VTI1A, PGF, RCOR3, HYPK, SLC6A1, FXYD6, FAP, RPS6KA1, ADAM12, FBXW7, NFYC, CBX4, HKDC1, EMC3, SPAG16, NMT2, ELAVL1, PARD6G, NPTXR, LMAN2, ALDH6A1, SCRT2, TRAF4, DERL2, TMED10, C8B, EIF3B, MASP2, RCSD1, CDH23, MMP23B, EMB, MBOAT1, ERO1A, FGFR4, TMEM135, BRD2, GDI2, CNOT7, ARSK, MFAP3L, PHOX2B, SYT11, TNFRSF11B, SLC7A4, FBXO32, PM20D1, MAP1LC3B, GNPTG
Column: Table_1.xlsx-Table_S8-Unnamed_3
Caption: of diet each containing 20, 21, and 22% of CP ( Table 1 ; **Tables S1**)  Click here for additional data file

Genes (353): SUCNR1, CTNNA3, GABRA5, MFAP3L, CDKN2B, UCHL1, ELAVL4, SCN4A, BST1, MAP1LC3C, THY1, SLC1A6, IKBIP, KCNK5, KLHL10, AGBL1, IL5RA, GADD45G, CNDP1, ADAMTS4, C8B, SERPINB10, SLC22A31, CACNA1E, PRKAR2B, FOSB, DSCAML1, LMBR1L, ANGPTL1, COL9A3, RASD1, FAM89A, SLC13A5, NPTX1, PCDHAC1, RNF19B, GALNT15, TNFRSF6B, GCHFR, ACKR4, SLC7A10, CALHM5, SERPINE2, TSPAN32, RIMS2, SLC16A7, TP53I11, IL20RA, ZNF831, TTC31, KIF9, LHFPL3, ZBTB32, UROC1, ATP6V1G3, VIL1, LGALS3, APOLD1, SHQ1, CRISPLD2, B3GNT7, TNFRSF13C, TCIRG1, CCL4, HSPB9, ANKRD9, IL1B, LRRC43, LRRC17, ALB, KCNT2, MAFF, USP18, TLR3, DDIT4, HPGDS, ELMO3, SLC23A3, NOS2, SDC4, KIF5A, ADGRG2, ANKRD22, EMB, ASIC4, ZFAND2A, IL22RA2, STEAP3, STAT2, IL13RA2, SLC5A1, WFDC1, BROX, OPN3, KMO, ZP2, ATP6V1C2, RAB17, ONECUT3, CYP26B1, RDH10, SOCS3, NUAK2, SCG2, ARSI, CHIA, ATP6V0D2, TMPRSS6, P2RX5, SERPINF1, RGS7BP, DNMT3B, ERC2, NMB, UPP1, IFIH1, CRYGN, ANKFN1, KCNK2, PITX2, APOD, FST, KPNA7, NECAB2, HBA1, NCF2, RAB7B, PTGDS, NANP, ANGPTL4, SOD3, DOCK3, C1S, MMP10, ARID5A, CCL20, VSTM5, EIF2AK2, MOV10, PLPPR1, PRRX1, SERPINF2, CDH1, ASS1, ST18, DDX60, ASPA, IL4I1, S100A12, TM4SF19, TGM4, DHX58, DNER, ACHE, DPP6, EMX2, GAL3ST1, CRP, TLL2, GDPD4, HELZ2, FHIP1A, PDK4, PGF, SPAG16, IL12A, NETO2, ATF3, C1R, CCL19, GCH1, RSAD2, OLIG2, ENPP3, FBN3, SCUBE1, ACOD1, CAPN13, CA9, GZMA, PHOX2B, ARHGEF10, F2RL1, PLEKHH1, CMPK2, SESN2, NEFH, TGFA, RSPO4, SLC2A11, CRLF2, WNT7A, FNDC4, TRIM2, MMP1, NFASC, SYTL5, CCDC50, ISLR2, ETV7, DNTT, HKDC1, IRF9, KCNJ6, GRP, PRRX2, NAALAD2, FUT4, FKBP5, SPIRE2, TRARG1, NKX6-1, ACSBG1, ABHD3, DNAH5, TNFSF10, MMP9, STAR, RND1, DAAM2, CDKN1A, INPP4B, CXADR, SLC24A4, STEAP4, BATF3, IFIT5, RTN4R, IL6, IRF1, TMEM86A, ZP1, FOXN4, IFI6, IL1R2, IFNW1, IFNG, AMIGO2, INHBA, DND1, DCSTAMP, CCL1, KCNJ5, THEMIS2, TOX3, GSTA3, MINDY3, EPB42, BCL2L14, SSX2IP, RIMBP2, CNTN4, MSX1, SPON2, APOBEC2, APOF, MAMDC2, RNF213, SEMA3B, RBM24, VAT1L, CHL1, DEPDC7, OASL, STING1, C17orf58, DEFB4A, RLN3, DIO2, DDX4, FYB2, TNIP3, TRANK1, POU3F1, IFI27L2, C1QTNF8, LYPD1, GPR15, TMEM61, GPNMB, SLC4A5, ZNFX1, TMEM132B, APCDD1, SPHKAP, ART1, AP1S3, MAP2, F7, SH3PXD2A, LHFPL5, FLRT2, IL22RA1, GPR39, EN1, CADM3, WDR86, GALNT17, SNX10, SLC4A1, MAPK10, KCNK12, CALCA, PAPPA, BAIAP2L2, G0S2, LYG2, F3, HTR2B, SCRT2, FAM13C, ASIC1, PHF11, MX1, LY6E, RELT, LYZ, PTX3, TNFRSF10B, KIF26B, BRINP2, TEX12, SNX24, CLIC5, COXFA4L3, ALKAL2, SOCS1, OLFML1, LECT2, LGR5, LRP1B, IFITM5, CMTR1, SLC16A12, FRMD3, LRRC39, PENK, CERS3, HBE1, ADAM23, NKX6-2, PON1, IL10, ADIPOQ, STAT1, RBFOX3, SCN2A, UCP3, OVOL1, MT4, SLC16A6, TUBB3, TDO2
Column: Table_1.xlsx-Table_S13-Unnamed_5
Caption: of diet each containing 20, 21, and 22% of CP ( Table 1 ; **Tables S1**)  Click here for additional data file

Paper: PMC10225541
